Paper: PMC9296070 (part 7 of 21)
Source: Rummagene, which extracts columns of genes from supplementary tables. Genes are given as human symbols even where the study used another organism, and not in the table's order.

Column: cd-21-0291_supplementary_table_4_suppst4.xlsx-BrMET058-2-Gene_Name
Caption: Click here for additional data file
Genes (670): LY75, VPS53, NUBP1, SPEN, EDEM3, NOS2, LAIR1, BBX, GDA, KIFC2, WRNIP1, PPP2R5A, NBR1, ORC5, DOCK7, PCSK1N, OR2J3, GP2, GLI1, NOS3, OR2C3, KCNH5, PCDHGB3, SLITRK2, UTP23, ATP13A5, NLGN3, KRTAP26-1, RGS7, NAV3, NFASC, DLX6, NCOR2, ANK1, TBX21, KCNH6, RGPD2, PTPRZ1, KIF15, SH3PXD2B, PTPRN, FAM78B, HK3, TAS2R38, RIC8A, COL21A1, H2BC3, MACC1, SLC16A14, COPE, HUWE1, STAB1, WNT5B, OR8I2, CLDN19, TSC2, HS3ST2, TAF1L, CRY2, RGSL1, PCDHB13, HERC6, TRPC4, EIF3C, DCUN1D4, RP1, PXDNL, NLRP7, INPP5A, TJP3, ATRNL1, SCEL, NOA1, PARP2, RSF1, SPATS1, CDH17, JMJD8, CLDN14, CHRNA1, MIB2, KLK14, OR6K3, GRIN2C, SOAT2, MAGEC1, ADAR, OR2T34, CCZ1B, SYT4, APAF1, ANKRD26, ZBTB18, PKP3, AKAP12, CCDC110, SAMD9, ACOX3, PCDH11Y, HHLA2, WDFY1, SLC38A12, MMP21, KIAA0753, LAMC1, FAM170A, ADGRL3, GUCY1A2, TRPS1, TECTA, CBX8, ITGA10, ATXN2, PTGR2, KRTAP9-1, GRIK3, OR10H4, MCMDC2, HDAC6, CAMTA2, CDH18, APEX2, ZNF300, HOXB2, ATRX, OR51L1, HOXA3, FAM13B, MITD1, MAGEB18, CPNE8, CD33, NLRP12, SOWAHD, KRT25, GALNT13, MYL7, NRXN3, TAAR1, ART1, CATSPER2, ADCY1, ARSF, TRIL, CSF1R, DHX9, ZNF160, MYO7B, CPS1, RXFP2, EXD2, DPY19L1, IGSF9, HOXB7, ZCCHC14, ADGRG7, ST18, TGIF2LX, DLG3, UNC5D, DLGAP5, ZNF655, KIF13B, CENPK, CAPRIN2, CDS2, TUSC3, ZNF430, DYNC2I1, ZAN, TRHDE, C3orf70, LRRC32, PRLHR, MUC4, LUC7L, CNOT6, GRIK1, ABCA10, ZMYM3, PKD2, AICDA, BRWD3, ENOX2, GRWD1, BCL11A, RNF212, OR5P2, ADGRV1, CACNA1F, OR52I2, SYT11, RIMS1, TRMT1L, THADA, RYR2, CRISPLD1, OVCH1, SYT10, KIFAP3, C4A, AP2B1, FMNL3, IFT140, TRPV5, HAAO, NEXMIF, GPR174, TFR2, SPATA31A5, GBP6, SHANK1, FBXL13, TBCC, RLN3, TSPAN12, ABHD17C, CFH, TCP11X1, CDH20, ZIC4, IMPG1, POLR1A, EMILIN1, MED14, PMFBP1, HSFX2, NPY2R, PIGR, CTAGE1, OR11H12, OR51G1, SLC15A1, BORA, RGPD1, HSPA13, EIF3CL, TIMM8A, BMPR2, PLXNA3, ATP1B4, CD1B, CCL7, ZNF528, NT5C2, RADX, NRXN1, CCL13, GRM8, REM1, KRT37, PAPPA2, TSPYL2, UGT2B15, MIGA2, NOP16, TBC1D4, TMPRSS5, DYNC1I2, METRN, ZNF71, NR4A3, CCZ1, SOX3, SCRN2, BNIP2, LHFPL5, AGA, AFF2, L1CAM, WNK3, F8A3, CYP11B2, TM6SF2, SEC14L5, IGF2R, MTOR, PCDH8, CS, BMP5, NCR2, CACNA1B, ANKLE2, CPNE5, ADGRB2, PZP, CXADR, SERPINA1, DIS3, DTNB, DISP3, CD9, EP400, ZP2, DYRK1B, FBXO40, CUX2, GJA5, IGF2BP1, CLIP2, ZBTB11, CXCL10, PRTG, OR2B11, FAM47A, ITGA2, C8orf48, UBE3C, KIAA1549L, PLG, SMC1B, ST3GAL1, MAP3K7, GARIN6, OR1D2, ADAM33, XPNPEP2, MYF5, LONRF3, STON2, EPHA6, SNTG1, MAML2, HOXB13, EFCAB14, PLCD3, RTN1, NUCB1, USP36, CPLANE2, PEX11B, CHI3L1, PCDHB1, CRLF1, THBS2, SMO, CDK5RAP1, MPP2, PRMT3, MAP3K10, CERCAM, RABGAP1L, TMTC1, CSPG4, ALK, RGPD4, KLK11, NR0B1, MYO1F, CAP2, PDE5A, DDX39A, INPP4B, HSFX1, CCDC86, MCM3AP, MBNL2, BRINP3, DST, CA2, COIL, GRID2, HADHA, LAP3, GDF10, TSHZ3, LRP2, PTPN5, ROS1, KDR, OR2G3, HEPH, CREBRF, REG1A, FKBP9, TXLNG, TP53, ALX3, LMTK2, DDR2, PRC1, EPHB4, MAGEB6, LRRN3, SMARCA2, GALNTL6, NTRK3, BTBD2, DELE1, PDZK1, RFX6, KHDRBS1, TTC29, GAB3, ZNF285, UCHL3, F13A1, MED12, EGFR, LANCL3, MBTPS2, TRPM2, OR9A4, BCL11B, CD207, POLQ, SRPX2, RAG1, RPGRIP1L, ITGA8, KCNA10, DPPA4, ESR1, GCGR, MRPS24, BLTP1, UTS2B, NEB, MFSD12, CNTNAP2, WDR36, TTI2, HAMP, ADGRG6, UGT2B4, CBLN1, OPTC, UXS1, STEEP1, PIK3C2G, OR6P1, ARSH, AURKC, LIMS1, IL36RN, CR2, PPP1R16A, USH2A, TDRD5, OAS1, TLR7, MYO18B, SACK1B, OR8U1, KRT33A, HTR2C, MAST3, NAF1, IKBKG, KRAS, DMD, EYS, ARHGEF5, EXOC4, SYNE2, NPIPB9, SNRNP40, PDLIM3, KCNG1, GAD2, EIF3A, ZNF10, MTERF1, F8A1, ASAP3, KRTAP10-2, HSD3B2, TRMT61B, CHD8, SPATA13, MTMR12, USP19, HSP90B1, MAP7D2, ZNF841, KCNT2, SERPINC1, IL36G, PTPRC, NMBR, FOXL1, IARS1, PEX5, MTRR, EIF4G3, TNPO2, FBXO45, BOD1L1, CGB5, ZNF331, ARHGAP35, FRY, BBS5, OR51I2, ZNF136, MTHFD1, SIGLEC8, SLC4A10, SBF1, PCDH11X, SLC15A3, CYP4F3, EVC2, SH3TC2, PTPN18, UTP20, OR2T1, DHX37, LRRCC1, CNGA3, PPFIA4, CDH4, DOCK6, SEMA5A, ZNF800, TMEM74, B3GALT5, TBX2, ENTPD7, UTP14C, LGMN, AADACL2, GLA, MAPKAPK3, GPR108, AOC1, SPTA1, SGCA, LAMA5, SPEF2, MRGPRX1, PLAUR, CELF6, NMNAT1, GPC3, LRRFIP1, ZNF479, TESC, DNAAF3, MTMR8, IL27, TRO, HTR1B, GRIK2, OR8K3, AP1M2, LRRC66, GABRA3, TRPM5, GCN1, FAM234B, PCDH7, RHPN1, POLR3B, ZNF157, CHD4, CASP14, CACNA2D1, TSLP, FANCI, FOXC2, STXBP6, RRP1B, MAGEE1, ANKRD49, ZC3H12B, CBLL2, ADGRA1, GASK1B, ATP13A2, OTUD7A, FBXL7, SF3A2, TCP11X2, FHOD3, SYCP2L, DSTYK, RGPD3, SARS2, H2BC5, TP73, HTR1E, ZFC3H1, ATP10D, SPRY1, RPH3A, CPXCR1, TMEM11, WDR47, MOS, HSP90AA1, NLRP4, MLNR, EED, DNAH9, POSTN, PRAMEF15, CNTRL, OR2W3, RASL11B, GRIN2A, MASP1, PCDHA10, GFRA3, KANK3, TRPM4, CD163, CFAP92, REG3A, NANOG, RAB3C, SNTG2, ZFP57, PHPT1, MAMLD1, DPYD, OR10J5, RP1L1, OR10Z1, RAPGEF2, ATP2B1, CHM, MUC7, ZNF135, CD47, STAG3, ACSS3, KCNJ14, ARHGEF6, POTEI, PCDH19, SLU7, UBR5, F8A2, COLEC11, SAMD9L, XIRP2, STK36, TBX15, VCAN, TMEM132D, SCN2A, ROBO1, DNAH5, TCL1A, BMP8A, PRICKLE3, NR4A2, KIF4A, UGT2B17, ADGRL2, CFAP298, NR2E1, PCDHGA10, PLEC, KCNQ4, CXCR5, C4B, NAA15, MORC1, ZNF615, KLHL34, CCN5, CRB1, COLEC12, DACH2, CACNA1E, SEL1L2, ARMCX2, FEZ2

Column: cd-21-0291_supplementary_table_4_suppst4.xlsx-BrMET058-4-Ensembl_Gene_ID
Caption: Click here for additional data file
Genes (656): APEX2, WNK3, ATP13A2, CBLN1, CACNA2D1, BRINP3, SERPINA1, SPEN, GALNT13, DNAH5, PDZK1, OR6K3, CD1B, ABCA10, SACK1B, RHPN1, ADCY1, NT5C2, AP1M2, UXS1, NLRP7, KRAS, L1CAM, TM6SF2, CD9, PTPRZ1, FBXL13, TBX2, FAM13B, OVCH1, OR2W3, ATXN2, ZNF157, PEX11B, UTP14C, XIRP2, PTPN18, VCAN, GABRA3, POLR3B, NLGN3, PCDH11X, CAMTA2, TCL1A, CPXCR1, THBS2, CR2, CCDC86, EFCAB14, ADGRL3, ADGRG6, ZNF479, PCDHA10, POLQ, RP1, COL21A1, MAMLD1, IL36RN, DTNB, PCDHGA10, SLC38A12, NUCB1, DHX37, CNOT6, TTI2, LRRFIP1, HOXA3, REG3A, SYCP2L, PCDH19, INPP5A, RGPD3, ZIC4, TDRD5, ZNF10, ASAP3, LUC7L, SLC15A3, TP53, MYO1F, HERC6, CNGA3, MAGEC1, SNTG2, DNAAF3, LRRC32, BRWD3, INPP4B, PRLHR, PTPRC, CD207, DMD, CSPG4, OR6P1, LAMC1, OR8I2, SAMD9, RNF212, DIS3, FAM234B, PMFBP1, EDEM3, TSPYL2, ENOX2, IGF2BP1, HTR1B, ACSS3, AOC1, NCOR2, GPC3, USP36, MMP21, RYR2, DLGAP5, KIAA1549L, OR10H4, SH3PXD2B, MBNL2, RGSL1, SOX3, CACNA1F, SNTG1, GAREM2, CUX2, MPP2, COLEC12, NMNAT1, OR11H12, CHM, PCDH11Y, ZNF71, DDR2, H2BC3, NAF1, BCL11B, TMEM74, SCRN2, H2BC5, NUBP1, ALK, LAIR1, STEEP1, DYRK1B, OR10J5, F8A3, CACNA1E, POSTN, TBX21, AHI1, TESC, EXOC4, SEMA5A, MAGEE1, JMJD8, KIF4A, GP2, HSP90B1, KRT37, IFT140, NOS2, FBXL7, TRPC4, RLN3, CRB1, CD163, EYS, BMPR2, CCL7, STK36, HS3ST2, TAAR1, CAP2, CFAP92, FAM78B, PDLIM3, PIGR, DLG3, KIF13B, AGA, CERCAM, PIK3C2G, GAD2, FHOD3, CATSPER2, PCDH7, LAMA5, RAPGEF2, MTMR8, OR2C3, TRPS1, CCZ1B, RPGRIP1L, ADGRL2, TRHDE, CLDN19, ADGRA1, OTUD7A, UTP23, WNT5B, SARS2, OR8K3, KRTAP10-2, GFRA3, MRPS24, RAG1, UTS2B, PCDH8, CD47, FBXO45, RFX6, MUC7, IL27, CCDC110, MLNR, APAF1, LRRCC1, ATP2B1, ZBTB11, KIFC2, NR4A3, CDH4, ZAN, TXLNG, ORC5, CYP4F3, PLXNA3, HTR1E, SAMD9L, DLX6, MRGPRX1, GRIK2, SYNE2, WDR36, CXCL10, PPP1R16A, PZP, TGIF2LX, EPHA6, UNC5D, EVC2, TRIL, KRTAP9-1, GRWD1, ADGRV1, ANKLE2, BBX, NAV3, PTPN5, HDAC6, TBCC, STON2, TRMT1L, CLIP2, F13A1, ATP8B3, ZNF528, ADAR, PEX5, ANKRD49, PCDHGB3, MTERF1, MASP1, SPATA31A5, SPRY1, CCN5, GRIN2C, BCL11A, TRPM4, BMP5, RABGAP1L, ZMYM3, LHFPL5, TIMM8A, IMPG1, FKBP9, H2BC7, STAB1, SYT10, ARHGAP35, TCP11X2, ZNF655, ARSF, TSLP, NBR1, LAP3, KLK11, CNTRL, SGCA, TP73, RXFP2, GCN1, KIF15, OR52I2, DISP3, PCDHB13, KIAA0753, TECTA, OR51L1, ZCCHC14, PKD2, GRIK3, LANCL3, RGPD4, OR2T1, LRP2, CDH18, TBC1D4, PXDNL, EIF3A, RIMS1, IKBKG, EPHB4, TBX15, BNIP2, HOXB7, ROS1, DPPA4, MYO7B, MAP3K7, TAS2R38, DSTYK, GPR174, TJP3, NCR2, ADGRG7, TRPM5, CDS2, SLC16A14, CFH, KHDRBS1, ATRNL1, GAB3, MCM3AP, ZNF300, PRICKLE3, ATP10D, ZNF331, KDR, CPNE5, EED, ZNF136, CXADR, ZP2, DHX9, PLCD3, ATRX, IGSF9, CLDN14, ADAM33, DELE1, SEL1L2, ABHD17C, POTEI, DYNC2I1, CDH20, GRIK1, SCN2A, RTN1, KRT33A, FANCI, ITGA8, IGF2R, UBE3C, GASK1B, KCNA10, MTMR12, SMO, RPH3A, RIC8A, KIFAP3, RRP1B, ROBO1, THADA, OR1D2, TCP11X1, NRXN1, GRIN2A, OR51G1, USP19, RASL11B, GLA, UTP20, ZC3H12B, NMBR, ZBTB18, NPY2R, HSP90AA1, METRN, RSF1, MYL7, TRPM2, RP1L1, CPS1, MIB2, CPLANE2, LRRC66, PKP3, TRPV5, EP400, CACNA1B, KCNQ4, ITGA10, HSFX1, OR2G3, KCNJ14, AP2B1, UBR5, DYNC1I2, SEC14L5, KCNH5, GRM8, CRY2, MCMDC2, TRO, AICDA, POLR1A, CS, C3orf70, MAPKAPK3, SOAT2, NOS3, PRMT3, XPNPEP2, FHL5, HADHA, CHD8, MBTPS2, MYO18B, OR10Z1, FBXO40, FEZ2, OR5P2, GUCY1A2, OR2J3, CFAP298, HOXB2, FRY, PAPPA2, OR9A4, SRPX2, STAG3, CYP11B2, ARHGEF5, OR2B11, CA2, SNRNP40, AADACL2, NR2E1, TIAM2, NOP16, DPYD, GALNTL6, LIMS1, ZNF841, NOA1, NR4A2, DOCK6, FAM47A, DDX39A, NANOG, BTBD2, BBS5, PARP2, TLR7, C8orf48, DPY19L1, CNTNAP2, MVB12A, PLAUR, NLRP12, BORA, RGS7, MYF5, HAMP, CREBRF, KCNG1, CDK5RAP1, LRRN3, SOWAHD, NLRP4, CSF1R, HUWE1, MACC1, SHANK1, ITGA2, MIGA2, ZNF160, NFASC, MOS, SYT4, CTAGE1, SLU7, CBX8, MAP7D2, HEPH, ARSH, TAF1L, MAP3K10, KANK3, ACOX3, NR0B1, ADGRB2, ALX3, FMNL3, CAPRIN2, HAAO, TNPO2, MAST3, SYT11, MORC1, CXCR5, BLTP1, ART1, SMC1B, SF3A2, IARS1, GDF10, HSD3B2, REG1A, SMARCA2, PTPRN, CRISPLD1, KLK14, KRT25, TRMT61B, KRTAP26-1, PPFIA4, DCUN1D4, CRLF1, ARHGEF6, MAML2, LY75, LGMN, TSHZ3, WRNIP1, TTC29, RADX, REM1, DNAH9, SPEF2, FOXC2, HK3, WDFY1, TMEM11, SPATA13, DOCK7, PLEC, PCDHA9, MTHFD1, AKAP12, ZFC3H1, AURKC, ST18, FAM170A, ESR1, GCGR, UGT2B17, CASP14, DACH2, LMTK2, UCHL3, EMILIN1, SCEL, TMTC1, PRC1, PDE5A, COLEC11, PRTG, ANKRD26, COPE, CD33, NRXN3, NAA15, SIGLEC8, VPS53, C4A, TMPRSS5, GBP6, CHRNA1, PHPT1, GLI1, COIL, SERPINC1, CENPK, KLHL34, ZNF615, NTRK3, DST, EIF4G3, WDR47, C4B, NEB, OR2T34, CELF6, GARIN6, ATP13A5, OR8U1, PPP2R5A, SBF1, HHLA2, NEXMIF, SPTA1, ANK1, KCNH6, STXBP6, ST3GAL1, BOD1L1, LONRF3, FOXL1, CHD4, SH3TC2, ZNF285, USH2A, ZNF800, GDA, UGT2B4, ENTPD7, ZNF135, MUC4, TSC2, ZNF430, MTRR, MTOR, ATP1B4, SLITRK2, OPTC, MED12, CBLL2, IL36G, ARMCX2, CHI3L1, PLG, HOXB13, HTR2C, PCDHB1, TMEM132D, MAGEB18, RAB3C, PTGR2, B3GALT5, EXD2, GRID2, PCSK1N, MAGEB6, MED14, TFR2, ZFP57, OAS1, AFF2, GJA5, OR51I2, TUSC3, MFSD12, TSPAN12, SLC4A10, CDH17

Column: cd-21-0291_supplementary_table_4_suppst4.xlsx-BrMET058-4-Gene_Name
Caption: Click here for additional data file
Genes (656): FHL5, USH2A, HAAO, UBR5, RIMS1, MTOR, NEB, FHOD3, MAPKAPK3, OR8I2, RADX, STON2, RHPN1, CACNA2D1, SPEF2, UGT2B4, NLRP7, ANKRD26, TIAM2, ZAN, NCOR2, ORC5, RABGAP1L, POTEI, BBX, GRID2, DMD, TXLNG, CAPRIN2, ADGRL2, CHM, AP2B1, PLCD3, PCDH7, MTERF1, CS, CYP4F3, GRIN2A, KCNH6, KCNA10, RFX6, CRB1, COL21A1, STAG3, NTRK3, CDH20, TSPYL2, FMNL3, HTR2C, NAA15, RAPGEF2, UNC5D, HOXB13, TRMT1L, ANKRD49, LRRFIP1, DYNC2I1, ZNF160, NMNAT1, SPEN, ADCY1, METRN, TRPC4, GLI1, TTI2, LONRF3, SH3TC2, DELE1, MUC7, DPPA4, KIFAP3, EP400, NMBR, MUC4, NLGN3, ATRNL1, LIMS1, TRO, TJP3, PRLHR, POLR3B, OR10J5, CBX8, TGIF2LX, LAMC1, OR2T34, GRIK2, MBTPS2, CD163, SLC15A3, KANK3, TP53, RRP1B, MPP2, KIFC2, LUC7L, MOS, REG3A, LRP2, SACK1B, DYNC1I2, IFT140, NRXN1, PCDH11X, WDR47, HSP90AA1, EMILIN1, TAF1L, ACSS3, ZBTB18, PRTG, NBR1, BTBD2, MTRR, SBF1, NLRP12, ARSF, ZNF528, TRMT61B, LANCL3, HK3, SYT4, MAP7D2, NEXMIF, MRGPRX1, TCP11X1, FBXO45, CPXCR1, HS3ST2, LRRN3, HADHA, COIL, SLC38A12, PTPN5, JMJD8, BORA, LAMA5, ALK, TSLP, LRRCC1, MLNR, ADGRV1, SLC16A14, TBX15, UXS1, SCEL, FKBP9, TRPS1, CACNA1F, ESR1, UBE3C, IKBKG, PDE5A, PRMT3, ZBTB11, CDS2, ARMCX2, MAGEB6, CCDC110, PTPN18, PPP1R16A, CASP14, GLA, LAP3, DNAAF3, TRPM4, SERPINC1, NUBP1, MAP3K10, BOD1L1, CDH18, MAML2, KCNG1, SAMD9L, RTN1, SYT11, TRHDE, ENTPD7, CNTRL, DTNB, COLEC11, MAMLD1, TBX2, MED12, ZNF479, ADGRB2, ENOX2, MIB2, OR11H12, ZNF71, SF3A2, CHRNA1, CRISPLD1, SLU7, F13A1, TESC, CR2, H2BC3, TUSC3, NAV3, PCDHA9, KRAS, KLHL34, AP1M2, KRTAP10-2, GCN1, KRT25, RIC8A, BMPR2, SERPINA1, DLG3, KRT33A, CHD4, OR8U1, SCN2A, POSTN, OPTC, RP1, FAM170A, ZFP57, CPS1, KCNQ4, OR10H4, MED14, ASAP3, DPYD, PARP2, ART1, DSTYK, CDK5RAP1, FBXO40, ARHGAP35, STXBP6, AFF2, EXD2, UTP20, DYRK1B, DLGAP5, EPHB4, TCL1A, FEZ2, SPATA13, C4A, UCHL3, PHPT1, HSD3B2, FAM78B, SIGLEC8, ABCA10, HOXB7, UTP14C, UTS2B, MTMR8, ST18, LHFPL5, RYR2, CRY2, KIF15, NRXN3, GRWD1, CPLANE2, ZNF300, INPP4B, SYNE2, RGS7, RXFP2, OR6K3, DNAH5, PLEC, THBS2, ADGRG6, LRRC66, SNRNP40, GALNT13, ATP8B3, XIRP2, ZNF157, PCDHB1, SOAT2, NT5C2, PKP3, CD9, CAMTA2, KLK11, CXCR5, TMPRSS5, TP73, ADGRL3, RSF1, VPS53, F8A3, TAAR1, DACH2, RASL11B, OR51G1, IL27, IGF2BP1, MAST3, TMTC1, OR52I2, ZNF800, HOXB2, MTMR12, PTPRN, ATXN2, TBC1D4, APAF1, SAMD9, FBXL13, VCAN, PAPPA2, NAF1, BCL11A, PEX11B, DOCK6, POLQ, LAIR1, GARIN6, MASP1, KCNJ14, EIF4G3, DIS3, IL36G, OR2T1, CATSPER2, WNK3, ITGA2, PRICKLE3, DDX39A, RGPD4, MAP3K7, DCUN1D4, UGT2B17, AHI1, CXADR, GRIK1, SPTA1, SNTG1, MCM3AP, RPGRIP1L, TTC29, PTPRZ1, TSPAN12, BMP5, CERCAM, EFCAB14, KRTAP9-1, EIF3A, CA2, CLIP2, OR9A4, CCN5, STEEP1, TRPM5, OVCH1, PCDHGB3, ARHGEF5, SLC4A10, AURKC, PCDHGA10, BRINP3, PCDHB13, KDR, CDH4, CD1B, MTHFD1, PKD2, DISP3, MYO18B, FBXL7, TCP11X2, TLR7, SOX3, PPP2R5A, NCR2, PCDHA10, ZMYM3, STK36, RAB3C, CD33, IARS1, HDAC6, FAM234B, REG1A, NR0B1, PLAUR, OR10Z1, ACOX3, C3orf70, NR2E1, IL36RN, ABHD17C, HSFX1, GRM8, TMEM132D, MIGA2, MYO1F, LRRC32, C8orf48, SPRY1, BNIP2, ARHGEF6, NR4A2, CNTNAP2, PDZK1, ZNF615, GBP6, DLX6, CLDN14, OR2B11, OR51L1, TRPV5, NUCB1, DPY19L1, KHDRBS1, GPC3, DHX9, MRPS24, CDH17, ZP2, CFAP298, KIF13B, ZNF430, CNOT6, ARSH, LY75, GJA5, CAP2, TAS2R38, ST3GAL1, HTR1B, USP19, MAGEE1, L1CAM, TIMM8A, TRIL, SYCP2L, OTUD7A, NR4A3, OAS1, PCDH11Y, ATP1B4, KIF4A, NOS2, ZNF655, EDEM3, CD47, SH3PXD2B, OR8K3, C4B, GRIN2C, ADAR, GAREM2, COPE, PZP, ZIC4, SRPX2, HTR1E, CCDC86, SMO, RGPD3, PRC1, EXOC4, IMPG1, DNAH9, INPP5A, CNGA3, DOCK7, H2BC5, AICDA, CENPK, GDF10, CTAGE1, CD207, TDRD5, RPH3A, SHANK1, MYL7, TECTA, MBNL2, ZCCHC14, AKAP12, BLTP1, CPNE5, CACNA1E, FANCI, NOS3, BCL11B, ANK1, ROS1, FRY, EVC2, SGCA, ADAM33, RAG1, CFH, NFASC, GP2, KCNH5, ZNF136, GFRA3, HAMP, ATP13A2, PIGR, GAD2, RP1L1, MMP21, USP36, TFR2, SLITRK2, WDFY1, LGMN, GDA, TSC2, AADACL2, KRTAP26-1, OR6P1, MYF5, SEC14L5, EPHA6, MCMDC2, CREBRF, KIAA1549L, NLRP4, HSP90B1, DDR2, NOA1, CCL7, TNPO2, IGF2R, MYO7B, AOC1, SYT10, POLR1A, GABRA3, MFSD12, SMARCA2, CLDN19, NANOG, TMEM11, SMC1B, COLEC12, WDR36, CELF6, HEPH, CACNA1B, CBLL2, ZNF331, PCDH8, TSHZ3, CYP11B2, ZNF10, CXCL10, SARS2, ATP13A5, HHLA2, FOXC2, BBS5, MORC1, UTP23, B3GALT5, GCGR, CFAP92, REM1, OR2G3, HUWE1, ADGRG7, GRIK3, ATP2B1, BRWD3, DST, OR2J3, CUX2, TRPM2, CBLN1, KIAA0753, SOWAHD, HERC6, WRNIP1, SNTG2, ITGA8, PIK3C2G, APEX2, IGSF9, RGSL1, GAB3, WNT5B, ZNF135, DHX37, TBCC, HOXA3, PLG, PLXNA3, STAB1, SCRN2, OR5P2, PTPRC, ZNF841, KLK14, RLN3, ZNF285, NOP16, RNF212, CHD8, ROBO1, TMEM74, PCSK1N, SPATA31A5, ZFC3H1, PCDH19, EED, MAGEC1, MACC1, SPATS1, GASK1B, NPY2R, ITGA10, LMTK2, PEX5, TM6SF2, SEL1L2, OR51I2, OR1D2, GPR174, MVB12A, MAGEB18, ADGRA1, EYS, PPFIA4, OR2C3, CRLF1, XPNPEP2, CSPG4, SEMA5A, GALNTL6, ALX3, PTGR2, TBX21, OR2W3, CSF1R, FAM13B, CCZ1B, KRT37, PMFBP1, THADA, GUCY1A2, FAM47A, ATP10D, ZC3H12B, AGA, CHI3L1, FOXL1, PDLIM3, PXDNL, ATRX, ANKLE2

Column: cd-21-0291_supplementary_table_4_suppst4.xlsx-GBM018_Re-1-Ensembl_Gene_ID; cd-21-0291_supplementary_table_4_suppst4.xlsx-GBM018_Re-1-Gene_Name
Caption: Click here for additional data file
Genes (34): OR1I1, ENTPD7, MGAT5B, ENPP4, SOX1, EPHB6, ABCA10, GFUS, HDAC6, CACNA2D4, NCR1, CCER1, G0S2, VPS50, CYP4F12, KCNQ2, MLIP, ZNF608, LMX1A, COL1A2, EGFR, C1QTNF12, ZSCAN5A, ASPM, GDF10, TCL1B, DLGAP4, COQ9, AGAP2, AOAH, MESP2, FCN1, LRP2, ZBTB45

Column: cd-21-0291_supplementary_table_4_suppst4.xlsx-GBM018_Re-3-Ensembl_Gene_ID; cd-21-0291_supplementary_table_4_suppst4.xlsx-GBM018_Re-3-Gene_Name
Caption: Click here for additional data file
Genes (46): PPP1CC, GFUS, OR7D2, CCER1, FLRT2, ASNS, HDAC6, ENO4, OR1I1, NCR1, ZNF608, COL1A2, MGAT5B, LRP2, AGAP2, EGFR, CRTC1, MESP2, MLIP, MYH14, CYP4F12, AMACR, PSMC1, GSE1, COQ9, TCL1B, ROR2, ZSCAN5A, ENPP4, GRAMD1C, C1QTNF12, LMX1A, GDF10, CACNA2D4, ASPM, DKK2, KCNQ2, BAALC, FCN1, VPS50, ZBTB45, EPHB6, ABCA10, DLGAP4, G0S2, ENTPD7

Column: cd-21-0291_supplementary_table_4_suppst4.xlsx-GBM030-1-Ensembl_Gene_ID; cd-21-0291_supplementary_table_4_suppst4.xlsx-GBM030-1-Gene_Name
Caption: Click here for additional data file
Genes (24): PRLHR, TERT, ZP3, OR4F16, IQCF3, CUX1, EPHA10, DOCK7, LGR5, NOTCH2, NLRP3, DNMBP, ART1, PTPN9, KCNH2, PKP2, TP53, CELSR1, THADA, SLC44A4, FAM47C, AIG1, DSC2, TKTL2

Column: cd-21-0291_supplementary_table_4_suppst4.xlsx-GBM030-2-Ensembl_Gene_ID; cd-21-0291_supplementary_table_4_suppst4.xlsx-GBM030-2-Gene_Name
Caption: Click here for additional data file
Genes (44): NOTCH2, GRIA4, TRRAP, PKHD1L1, RIPK4, MATCAP1, IDH1, AIG1, TNNT1, THADA, ART1, CDC27, TP53, HCN4, PHF3, LGR5, ATXN7, CELSR1, USP7, INTS5, KCNH2, TRPV6, TERT, TKTL2, IQCF3, EPHA10, ZP3, DNMBP, DMXL1, TMEM259, COMMD10, NMBR, IL31RA, DOCK7, VPS13B, ELL, DSC2, PRAMEF10, LIMK1, CEP250, CUX1, PKP2, KCNN4, PRLHR

Column: cd-21-0291_supplementary_table_4_suppst4.xlsx-GBM031_Re-1-Ensembl_Gene_ID; cd-21-0291_supplementary_table_4_suppst4.xlsx-GBM031_Re-1-Gene_Name
Caption: Click here for additional data file
Genes (53): FDXR, POTEG, C17orf58, GLG1, SPSB1, DUSP22, KIR3DL3, CARD14, DUOXA1, CASR, KCNB2, MMP13, AARS2, HSPA6, MAGEL2, RASIP1, GRXCR1, SPPL2C, ALDH1L2, FSHR, HSPG2, ADAT3, DAB2IP, CYP3A7, CCDC88A, UFL1, MADD, NRDC, SIN3B, OR51L1, OR51B5, OLFM2, TSC1, NLRP9, ANKRD20A1, HMCN1, DEDD2, UNC13D, KRTAP1-1, EGFR, GPR155, SNRPN, SORCS1, LAMB1, TRIM58, DPYSL2, USF2, SCN9A, ZNF227, PIF1, HNF1A, OSMR, FBRSL1

Column: cd-21-0291_supplementary_table_4_suppst4.xlsx-GBM031_Re-2-Ensembl_Gene_ID; cd-21-0291_supplementary_table_4_suppst4.xlsx-GBM031_Re-2-Gene_Name
Caption: Click here for additional data file
Genes (48): HSPG2, KRTAP1-1, UNC13D, C17orf58, DAB2IP, KCNB2, SIN3B, ADAT3, PIF1, EGFR, AARS2, MADD, RASIP1, DEDD2, FSHR, TEX11, HSPA6, DPYSL2, SPPL2C, FDXR, KIR3DL3, NRDC, CCDC88A, ALDH1L2, SCN9A, SNRPN, OR51B5, UFL1, CARD14, HMCN1, TRIM58, OLFM2, HNF1A, FBRSL1, NLRP9, SPSB1, CYP3A7, SORCS1, OR51L1, CASR, OSMR, MAGEL2, MMP13, DUOXA1, GPR155, DUSP22, NUCB2, GRXCR1

Column: cd-21-0291_supplementary_table_4_suppst4.xlsx-GBM031_Re-3-Ensembl_Gene_ID; cd-21-0291_supplementary_table_4_suppst4.xlsx-GBM031_Re-3-Gene_Name
Caption: Click here for additional data file
Genes (49): NRDC, KIR3DL3, SCN9A, GPR155, FBRSL1, ABCD3, NLRP9, C17orf58, EGFR, ADAT3, UFL1, RELL2, KRTAP1-1, FDXR, DAB2IP, DUSP22, HSPA6, CCDC88A, DPYSL2, UNC13D, MMP13, OR51B5, PIF1, OLFM2, OR51L1, HSPG2, TRIM58, SPPL2C, NUCB2, SIN3B, SORCS1, ALDH1L2, KCNB2, SPSB1, HMCN1, MAGEL2, SNRPN, AARS2, MADD, FSHR, CARD14, OSMR, GRXCR1, CASR, CYP3A7, HNF1A, DUOXA1, RASIP1, DEDD2

Column: cd-21-0291_supplementary_table_4_suppst4.xlsx-GBM031_Re-4-Ensembl_Gene_ID; cd-21-0291_supplementary_table_4_suppst4.xlsx-GBM031_Re-4-Gene_Name
Caption: Click here for additional data file
Genes (58): RASIP1, ALDH1L2, PIF1, DEDD2, TRIM58, NRDC, CYP3A7, QSER1, HSPG2, EGFR, OSMR, OR51B5, ZNF227, CARD14, SIN3B, HNF1A, DUSP22, AP3D1, UFL1, HSPA6, FBRSL1, SORCS1, CCDC88A, SPSB1, KIR3DL3, AMY1A, GRXCR1, DPYSL2, OLFM2, FSHR, SCN9A, MADD, ANKRD20A1, GPR155, AARS2, DDX31, NLRP9, MAGEL2, NUCB2, ABCB7, C17orf58, HMCN1, ADAT3, POTEG, SPPL2C, UNC13D, AMY1B, DAB2IP, CASR, DUOXA1, OR51L1, FYCO1, MMP13, KRTAP1-1, PTPRF, KCNB2, FDXR, SNRPN

Column: cd-21-0291_supplementary_table_4_suppst4.xlsx-GBM032-1-Ensembl_Gene_ID; cd-21-0291_supplementary_table_4_suppst4.xlsx-GBM032-1-Gene_Name
Caption: Click here for additional data file
Genes (37): SLC8A2, HECW2, CCDC90B, CDH9, MFHAS1, WASHC2C, ACIN1, SLIT1, SACK1B, MYNN, MBD4, BCR, SH3PXD2A, KRT13, SYT16, FCGBP, PLPPR4, FARSB, DOCK5, MYLK, TPTE, MBD3, CYLC2, HELZ, EGFR, ODAD3, SV2B, WNK1, LAYN, MYH14, TRPV5, OR2A7, CAVIN1, EGF, ANKRD20A1, ZNF761, RGS3

Column: cd-21-0291_supplementary_table_4_suppst4.xlsx-GBM032-2-Ensembl_Gene_ID; cd-21-0291_supplementary_table_4_suppst4.xlsx-GBM032-2-Gene_Name
Caption: Click here for additional data file
Genes (31): CAVIN1, CCDC90B, ODAD3, SLC8A2, ACIN1, SYT16, TRPV5, CDH9, CYLC2, LAYN, MBD4, OR2A7, MFHAS1, TPTE, MYLK, PLPPR4, SH3RF2, SH3PXD2A, MYNN, MBD3, SV2B, SACK1B, WASHC2C, MYH14, EGFR, DOCK5, FCGBP, ZNF761, KRT13, WNK1, RGS3

Column: cd-21-0291_supplementary_table_4_suppst4.xlsx-GBM032-3-Ensembl_Gene_ID; cd-21-0291_supplementary_table_4_suppst4.xlsx-GBM032-3-Gene_Name
Caption: Click here for additional data file
Genes (33): WASHC2A, SYT16, SH3RF2, SH3PXD2A, ODAD3, SACK1B, CAVIN1, CCDC90B, FCGBP, KRT13, TRPV5, SLC8A2, OR2A7, ACIN1, MBD3, SV2B, EGFR, MFHAS1, MYNN, PLPPR4, MYLK, WNK1, TPTE, RGS3, DOCK5, CDH9, LAYN, MBD4, GRID2, CYLC2, WASHC2C, MYH14, ZNF761

Column: cd-21-0291_supplementary_table_4_suppst4.xlsx-GBM032-4-Ensembl_Gene_ID; cd-21-0291_supplementary_table_4_suppst4.xlsx-GBM032-4-Gene_Name
Caption: Click here for additional data file
Genes (25): ZNF761, SH3PXD2A, MBD3, FCGBP, MYLK, EGFR, RGS3, DOCK5, MBD4, SV2B, LAYN, TRPV5, CDH9, TPTE, MYH14, MFHAS1, KRT13, CCDC90B, SACK1B, MYNN, ACIN1, SYT16, CAVIN1, PLPPR4, CYLC2

Column: cd-21-0291_supplementary_table_4_suppst4.xlsx-GBM047_Re-1-Ensembl_Gene_ID; cd-21-0291_supplementary_table_4_suppst4.xlsx-GBM047_Re-1-Gene_Name
Caption: Click here for additional data file
Genes (44): TRIM49B, PIEZO1, ACTL7B, SLC5A11, RPSA, PIK3CA, HTR3A, TRANK1, SLC27A1, PDLIM7, PCDHA4, ADAM2, TMEM132D, FH, NETO1, INSL6, ATRN, ZNFX1, RUNDC3A, AMBRA1, MDGA1, OR2M4, SLC22A24, TMCC2, ABCC3, TYW1, BAZ2B, PIK3R4, HAVCR1, CFAP97, LCT, F2RL3, BLOC1S1, ADGRE1, DNAH5, ATF7, PGRMC2, TP53, CPB1, ANPEP, OR2T34, THBD, SLC25A23, PSMA6

Column: cd-21-0291_supplementary_table_4_suppst4.xlsx-GBM047_Re-2-Ensembl_Gene_ID; cd-21-0291_supplementary_table_4_suppst4.xlsx-GBM047_Re-2-Gene_Name
Caption: Click here for additional data file
Genes (81): HAVCR1, PLEKHH2, SLAMF1, RDH14, AASS, TLDC2, TASOR, C2CD5, OCLN, FARP1, ACAD8, SIGLEC7, NTN4, HCN4, DACT3, SLC22A2, ZNF440, OR2M4, USP38, PPP1R14A, MAF, SLC22A24, PIK3CA, ITGA2, RTL4, SEC63, OR2T34, MCTP2, ACIN1, OR4C16, MDGA1, SLURP1, OR8I2, TLE1, ANK3, XKR9, ARHGAP36, WDR62, F2RL3, COL6A5, ACTN1, SNRPF, AMBRA1, MAP3K19, ADAM2, OR10G3, FH, ADGRE1, CERS6, DMBT1, ENG, LAMC1, GABBR1, ZNF212, PLEC, RYR1, ZBTB2, NUDCD1, TMEM37, ECHDC3, CDH15, PSD3, TMEM132D, EPS8L2, OR4D6, CNNM3, HTR3A, ANKRD17, OR2T3, RPSA, TTLL5, SENP6, CFAP97, PRICKLE1, CDC42BPB, TP53, ATG9B, SPOPL, POLQ, DMTF1, ANPEP

Column: cd-21-0291_supplementary_table_4_suppst4.xlsx-GBM047_Re-3-Ensembl_Gene_ID; cd-21-0291_supplementary_table_4_suppst4.xlsx-GBM047_Re-3-Gene_Name
Caption: Click here for additional data file
Genes (41): THBD, RPSA, OR2T34, TYW1, TRANK1, POLQ, ANPEP, RUNDC3A, HAVCR1, SLC27A1, BAZ2B, TP53, SLC25A23, AMBRA1, MTMR4, UBR2, PDLIM7, KMO, F2RL3, TMEM132D, ACTL7B, OR2M4, ADGRE1, ATF7, CPB1, HTR3A, ATRN, PIK3R4, PGRMC2, ADAM2, MDGA1, DNAH5, ABCC3, SLC5A11, SLC22A24, CFAP97, PSMA6, TMCC2, LCT, PIK3CA, PIEZO1

Column: cd-21-0291_supplementary_table_4_suppst4.xlsx-GBM051-1-Ensembl_Gene_ID
Caption: Click here for additional data file
Genes (13): EIF2B3, SPINK4, DYSF, SLC43A1, RXYLT1, SERPINB2, EPHB6, ALG12, GIMAP4, PTEN, RASA1, BAIAP3, TMPRSS4

Column: cd-21-0291_supplementary_table_4_suppst4.xlsx-GBM051-1-Gene_Name
Caption: Click here for additional data file
Genes (14): PALM2AKAP2, EPHB6, RXYLT1, SLC43A1, TMPRSS4, ALG12, DYSF, RASA1, BAIAP3, EIF2B3, SERPINB2, SPINK4, PTEN, GIMAP4

Column: cd-21-0291_supplementary_table_4_suppst4.xlsx-GBM052-1-Ensembl_Gene_ID; cd-21-0291_supplementary_table_4_suppst4.xlsx-GBM052-1-Gene_Name
Caption: Click here for additional data file
Genes (36): CLEC17A, ABCF3, DDX19B, TMEM239, CPXM1, CENPC, KIAA1549, NF1, REXO5, NOP53, KMT2B, SGK2, AKAP12, CHST13, MKLN1, U2AF1L4, MYH2, GUCY2F, USP36, ALDH1A2, CAPN9, MDN1, NTN4, NLRP9, MAPK15, TARM1, HS3ST1, GPR85, PDE4DIP, ARL4A, REG3A, TEP1, PCDHA8, DDX46, PCIF1, CENPE

Column: cd-21-0291_supplementary_table_4_suppst4.xlsx-GBM052-3-Ensembl_Gene_ID; cd-21-0291_supplementary_table_4_suppst4.xlsx-GBM052-3-Gene_Name
Caption: Click here for additional data file
Genes (9): NLRP9, ST6GAL2, USP36, MAPK15, U2AF1L4, DDX46, DDX19B, PCDHA8, OTOF

Column: cd-21-0291_supplementary_table_4_suppst4.xlsx-GBM055-2-Ensembl_Gene_ID
Caption: Click here for additional data file
Genes (70): HYAL2, TP53, DOCK11, OR2A5, MYO1F, ADAM30, STAT5B, MAGEA10, RBMXL2, ADAM18, GRIN2A, CLEC4D, CACNA2D4, GCK, HUNK, HRH2, FGD5, MYOM3, TFAP4, CFAP43, ABCG5, PKP1, SH2D3A, PKD1, MGAT5B, KCNU1, CAMKK2, CLEC3A, HSPA12B, VAV1, ARL13B, CLNK, BNC2, CXXC5, ZCCHC13, IFNLR1, H2BC8, ALPP, ACE2, PSG6, PTPRN2, SLC52A3, WSCD2, NLGN1, CLIC6, PMFBP1, P4HA3, ZNF135, CAPZA1, TRAF3IP2, ZNF560, ADAM28, ATP6AP2, MFSD6L, GJA10, SECISBP2L, ITGB5, OR2A14, MUC17, SSTR2, TECR, EYS, IL18RAP, KRT24, GRIN2B, ALKAL1, PZP, CELA2A, OR6T1, HCN1

Column: cd-21-0291_supplementary_table_4_suppst4.xlsx-GBM055-2-Gene_Name
Caption: Click here for additional data file
Genes (69): HYAL2, ARL13B, PKD1, HUNK, MAGEA10, VAV1, MUC17, SECISBP2L, CACNA2D4, CLNK, PZP, IFNLR1, ACE2, ITGB5, GRIN2A, ADAM30, PTPRN2, CLEC4D, WSCD2, CLIC6, MYO1F, ADAM28, FGD5, SSTR2, MFSD6L, OR2A14, HCN1, ZNF135, RBMXL2, CELA2A, CLEC3A, HSPA12B, CXXC5, KCNU1, STAT5B, TRAF3IP2, TP53, GCK, ABCG5, GJA10, ALPP, ADAM18, ZNF560, CAPZA1, ALKAL1, OR2A5, OR6T1, PMFBP1, PSG6, MYOM3, ATP6AP2, ZCCHC13, CAMKK2, KRT24, TECR, NLGN1, BNC2, GRIN2B, MGAT5B, PKP1, CFAP43, SH2D3A, IL18RAP, HRH2, DOCK11, EYS, TFAP4, SLC52A3, P4HA3

Column: cd-21-0291_supplementary_table_4_suppst4.xlsx-GBM056-1-Ensembl_Gene_ID
Caption: Click here for additional data file
Genes (52): CDK13, DRC11, CRIM1, NELFE, DDA1, CDH9, SCML2, PCDHA9, AGAP2, OR2T3, CYYR1, ZNF479, OR2A7, KIR3DL2, SCTR, LETM1, DCST2, KCNH7, NLRP5, OR2T34, CCDC13, UBE2N, LRP2, C3, KIR2DL3, OR5D13, PCDHB5, SPTY2D1, EPHA6, PIK3R1, CYP2S1, AVPR1A, CCN3, ATP10B, PCDHB15, CNTNAP5, MYOCD, DSC1, PCM1, PXMP2, GNAS, SERPINB11, MFSD6L, OPN1MW2, SPG7, MBTPS1, PLPPR5, PRR19, KCNH1, GUCA2B, PRODH2, OR8U1

Column: cd-21-0291_supplementary_table_4_suppst4.xlsx-GBM056-1-Gene_Name
Caption: Click here for additional data file
Genes (51): OR2A7, ZNF479, OR5D13, CNTNAP5, SCML2, SPG7, EPHA6, CYP2S1, PCDHA9, GUCA2B, PRR19, PCDHB5, MBTPS1, PXMP2, GNAS, OR2T34, NLRP5, AVPR1A, SPTY2D1, LRP2, CDH9, MFSD6L, OR8U1, PCM1, PLPPR5, KCNH7, PIK3R1, SCTR, DDA1, LETM1, DRC11, KCNH1, AGAP2, CDK13, DCST2, C3, CRIM1, DSC1, NELFE, MYOCD, OPN1MW2, KIR2DL3, PCDHB15, SERPINB11, OR2T3, CYYR1, PRODH2, ATP10B, UBE2N, CCDC13, KIR3DL2

Column: cd-21-0291_supplementary_table_4_suppst4.xlsx-GBM056-2-Ensembl_Gene_ID
Caption: Click here for additional data file
Genes (60): MYOCD, NELFE, PXMP2, PRODH2, RUNX2, SERPINB11, CBLB, OR8U1, SCTR, DDA1, SLC6A11, OPN1MW2, KCNH1, SPATA22, AVPR1A, EPHA6, LETM1, OR2T34, SLK, PCDHB5, LRP2, DSC1, DCST2, ZNF479, CDH9, SH3TC2, OR5D13, GNAS, PRR19, C3, AGAP2, CYYR1, SCML2, PLPPR5, MBTPS1, RNF145, SPG7, KIR2DL3, PCM1, CDK13, CNTNAP5, UBE2N, CRIM1, PCDHB7, ATP10B, CCDC13, MFSD6L, KIR3DL2, POLR2B, CYP2S1, KIF11, PIK3R1, NECTIN3, CCN3, DRC11, GUCA2B, NLRP5, KCNH7, MCM5, PCDHB15

Column: cd-21-0291_supplementary_table_4_suppst4.xlsx-GBM056-2-Gene_Name
Caption: Click here for additional data file
Genes (59): SERPINB11, CYYR1, MFSD6L, SLC6A11, CDH9, OR5D13, LRP2, SPATA22, KCNH1, EPHA6, PXMP2, CYP2S1, CCDC13, OR2T34, KIR2DL3, DSC1, MCM5, CRIM1, GNAS, SH3TC2, AVPR1A, PRR19, CBLB, DCST2, SCML2, KCNH7, MYOCD, GUCA2B, RUNX2, DRC11, PCDHB5, DDA1, UBE2N, PLPPR5, RNF145, NLRP5, ATP10B, OPN1MW2, PRODH2, AGAP2, CNTNAP5, PIK3R1, NECTIN3, SPG7, CDK13, POLR2B, KIF11, PCDHB15, ZNF479, PCDHB7, PCM1, SLK, MBTPS1, KIR3DL2, SCTR, OR8U1, NELFE, LETM1, C3

Column: cd-21-0291_supplementary_table_4_suppst4.xlsx-GBM056-3-Ensembl_Gene_ID
Caption: Click here for additional data file
Genes (52): KCNH1, DCST2, MBTPS1, DSC1, OR2T34, OPN1MW2, ATP10B, AVPR1A, CCDC13, SPG7, GNAS, DRC11, SERPINB11, CCN3, PCDHB5, C3, AGAP2, CYP2S1, DDA1, CDK13, KIR2DL3, SCML2, MYOCD, PCDHA9, KIR3DL2, EPHA6, UBE2N, NLRP5, LRP2, OR2A7, NELFE, OR5D13, PXMP2, PIK3R1, OR8U1, PCDHB15, ZNF479, KCNH7, MYRIP, MFSD6L, LETM1, SCTR, PLPPR5, CNTNAP5, CRIM1, PCM1, PRODH2, PRR19, CYYR1, GUCA2B, CDH9, SPTY2D1

Column: cd-21-0291_supplementary_table_4_suppst4.xlsx-GBM056-3-Gene_Name
Caption: Click here for additional data file
Genes (51): EPHA6, NELFE, DDA1, SCTR, LRP2, MFSD6L, CDK13, CYYR1, SCML2, KCNH1, KIR3DL2, AVPR1A, MYRIP, SERPINB11, AGAP2, OPN1MW2, GNAS, PRODH2, OR2A7, UBE2N, CDH9, ZNF479, CYP2S1, PCDHB15, CNTNAP5, SPTY2D1, OR5D13, MYOCD, CCDC13, DCST2, PRR19, PIK3R1, PXMP2, DRC11, PCDHB5, C3, KIR2DL3, PCDHA9, PLPPR5, OR8U1, DSC1, PCM1, CRIM1, OR2T34, LETM1, NLRP5, MBTPS1, ATP10B, GUCA2B, KCNH7, SPG7
